Gene lists read by software from the paper's tables and supplementary files (Rummagene). Names were converted to human gene symbols, whatever the organism studied; row order is not kept.

Genes (8): CRYBB2, FOXH1, GRIN3A, KIF12, NCALD, NPIPB15, NTM, TBX1
Column: fsoa-07-749.nxml-Table_2-mRNA; fsoa-07-749.nxml-Table_2-lncRNA
Caption: upregulated. THBSA4 and PCSK6 were coexpressed with their antisense lncRNAs, ENSG00000249825 and ENSG00000259172, respectively (**Table 3**)  lncRNAs and mRNAs coexpressed in African ancestryKCNMB1PDLIM7TGFB1I1TPM2MSRB3NDE1ENHOKRT5RAB40AKRT23ACTG2THBS4RTN4RL2RNASE4EFSPCSK6DNASE1L2CENPNNUDT7SORBS1DNAAF3CEP295NLCCDC85APCDHB2

Genes (17): ACTG2, CCDC85A, CEP295NL, EFS, ENHO, KCNMB1, KRT23, KRT5, MSRB3, NDE1, NUDT7, PDLIM7, RAB40A, RNASE4, SORBS1, TGFB1I1, TPM2
Column: fsoa-07-749.nxml-Table_3-Gene_ID_1; fsoa-07-749.nxml-Table_3-mRNA

Paper: PMC8558852
